Paper: PMC6029322
Gene lists read by software from the paper's tables and supplementary files (Rummagene). Names were converted to human gene symbols, whatever the organism studied; row order is not kept.

Column: JMU-25-82.nxml--Factor_items
Caption: **Table 1**  Results of factor extraction and analysisSEF1SEF2SEF3SEF4SEF5SEF6SEF7CO1CO2TNS1TNS2TNS3TNS4TNS5TNS6TNS7ALS1ALS2ALS3ALS4ALS5ALS6ALS7ALS8ALS9
Genes (13): ALS2, ANG, C2, FUS, SETX, SOD1, SPG11, TCF4, TNS1, TNS2, TNS3, TNS4, VAPB
